Paper: PMC6546744 (part 6 of 11)
Gene lists read by software from the paper's tables and supplementary files (Rummagene). Names were converted to human gene symbols, whatever the organism studied; row order is not kept.

Column: 41467_2019_10307_MOESM5_ESM.xlsx-D341andD425-Unnamed_90
Caption: Across both lines, the essential genes exploited by BETi were enriched for members of **3**  Supplementary Data 3
Genes (12): C1orf56, H4C2, ATCAY, CCRL2, ITGAE, WASHC3, GNA11, TYMS, NCS1, GTPBP3, H3C7, CITED2

Column: 41467_2019_10307_MOESM5_ESM.xlsx-D341andD425-Unnamed_91
Caption: Across both lines, the essential genes exploited by BETi were enriched for members of **3**  Supplementary Data 3
Genes (12): ITPR1, NOCT, HMGB1, C1QTNF1, VDAC3, ATG16L1, GNG13, CCDC77, NFIA, CLDN4, H4C4, LARGE2

Column: 41467_2019_10307_MOESM5_ESM.xlsx-D341andD425-Unnamed_92
Caption: Across both lines, the essential genes exploited by BETi were enriched for members of **3**  Supplementary Data 3
Genes (12): ATG9B, CD274, JPH1, NFIC, VRK1, GNPTG, CLIC3, C1QTNF5, HIPK1, H4C5, CCDC93, HMGB2

Column: 41467_2019_10307_MOESM5_ESM.xlsx-D341andD425-Unnamed_93
Caption: Across both lines, the essential genes exploited by BETi were enriched for members of **3**  Supplementary Data 3
Genes (12): HIRA, H4C8, GID8, TAMALIN, CLIP4, ATP13A4, KBTBD6, CD274, HMGB3, XK, CD44, NOS1

Column: 41467_2019_10307_MOESM5_ESM.xlsx-D341andD425-Unnamed_94
Caption: Across both lines, the essential genes exploited by BETi were enriched for members of **3**  Supplementary Data 3
Genes (12): ATP2B1, HMMR, NUCKS1, GRK6, CLU, KIF11, FNDC11, H3C1, H2AC21, CDKN2D, CD44, ZWINT

Column: 41467_2019_10307_MOESM5_ESM.xlsx-D341andD425-Unnamed_95
Caption: Across both lines, the essential genes exploited by BETi were enriched for members of **3**  Supplementary Data 3
Genes (11): WDCP, NUDT4, HOXD3, H2AC20, ATP2B3, KIF23, CD99L2, CELSR3, HNF1B, GTPBP2, CMTM3

Column: 41467_2019_10307_MOESM5_ESM.xlsx-D341andD425-Unnamed_96
Caption: Across both lines, the essential genes exploited by BETi were enriched for members of **3**  Supplementary Data 3
Genes (11): CNIH4, ATP6V0E2, H3-3A, KIF4A, H2BC21, IDH1, CENPN, CFAP91, CDH10, HOMER1, NUFIP2

Column: 41467_2019_10307_MOESM5_ESM.xlsx-D341andD425-Unnamed_97
Caption: Across both lines, the essential genes exploited by BETi were enriched for members of **3**  Supplementary Data 3
Genes (11): H2AC25, COL18A1, ATP6V1G3, FANCD2OS, CFL2, NUP37, IDI1, CDHR4, HSPA9, HAGHL, LIG1

Column: 41467_2019_10307_MOESM5_ESM.xlsx-D341andD425-Unnamed_98
Caption: Across both lines, the essential genes exploited by BETi were enriched for members of **3**  Supplementary Data 3
Genes (11): HSPBAP1, EFCAB12, ODF2, ATRNL1, IFT80, LMNB1, CDKN2C, HAUS5, CPD, CGREF1, HSPB8

Column: 41467_2019_10307_MOESM5_ESM.xlsx-D341andD425-Unnamed_99
Caption: Across both lines, the essential genes exploited by BETi were enriched for members of **3**  Supplementary Data 3
Genes (10): CHAC2, CREG1, IGF2, ATXN7L2, ICMT, IGFBP5, IDH3A, CGRRF1, OPN3, C3orf52

Column: 41467_2019_10307_MOESM5_ESM.xlsx-D341andD425-Unnamed_100
Caption: Across both lines, the essential genes exploited by BETi were enriched for members of **3**  Supplementary Data 3
Genes (11): CRISPLD2, MAD2L1, IL1R1, CHM, IGF1R, IFT172, AURKC, IKBKG, CHMP1A, PAK1IP1, C5orf34

Column: 41467_2019_10307_MOESM5_ESM.xlsx-D341andD425-Unnamed_101
Caption: Across both lines, the essential genes exploited by BETi were enriched for members of **3**  Supplementary Data 3
Genes (11): IL11RA, TRAPPC13, CHRNB4, CRTAP, IL1RAPL2, PBK, IMPDH2, AZU1, MAD2L2, CHMP1B, INSIG2

Column: 41467_2019_10307_MOESM5_ESM.xlsx-D341andD425-Unnamed_102
Caption: Across both lines, the essential genes exploited by BETi were enriched for members of **3**  Supplementary Data 3
Genes (11): IRF2BP1, CLCN5, PCF11, TMEM242, CSF1, B3GNT3, INSR, MASTL, CHMP3, ING4, IL33R

Column: 41467_2019_10307_MOESM5_ESM.xlsx-D341andD425-Unnamed_103
Caption: Across both lines, the essential genes exploited by BETi were enriched for members of **3**  Supplementary Data 3
Genes (11): MBNL1, INCENP, INTS1, ITGA3, CST3, C7orf25, B4GALNT3, IVNS1ABP, CHPF, CLIC1, PDGFA

Column: 41467_2019_10307_MOESM5_ESM.xlsx-D341andD425-Unnamed_104
Caption: Across both lines, the essential genes exploited by BETi were enriched for members of **3**  Supplementary Data 3
Genes (11): CSTB, ITGB4, MCM10, BACH2, TRAPPC14, KAT2A, ITGA4, PLIN3, CHPF2, CNPY4, JUND

Column: 41467_2019_10307_MOESM5_ESM.xlsx-D341andD425-Unnamed_105
Caption: Across both lines, the essential genes exploited by BETi were enriched for members of **3**  Supplementary Data 3
Genes (11): CNTN6, KLF6, TCIM, PLK2, KHDRBS1, KDM1A, CTNND1, BAHCC1, CHRNE, KLF5, MCM2

Column: 41467_2019_10307_MOESM5_ESM.xlsx-D341andD425-Unnamed_106
Caption: Across both lines, the essential genes exploited by BETi were enriched for members of **3**  Supplementary Data 3
Genes (11): KIF20A, CTSA, C8orf48, KDM4B, CHST14, CNTNAP1, MCM3, PPP2CA, BAMBI, KLRK1, KPTN

Column: 41467_2019_10307_MOESM5_ESM.xlsx-D341andD425-Unnamed_107
Caption: Across both lines, the essential genes exploited by BETi were enriched for members of **3**  Supplementary Data 3
Genes (11): CTSB, KIF22, PPP2R2A, BCHE, COL1A1, MCM4, LCMT2, CHST5, TRIQK, KRTAP21-1, KATNIP

Column: 41467_2019_10307_MOESM5_ESM.xlsx-D341andD425-Unnamed_108
Caption: Across both lines, the essential genes exploited by BETi were enriched for members of **3**  Supplementary Data 3
Genes (11): CISD3, IDNK, COL4A5, MCM5, KIF23, LIPH, CTSD, LDB1, BCL2L2, PPP6R3, KRABD3

Column: 41467_2019_10307_MOESM5_ESM.xlsx-D341andD425-Unnamed_109
Caption: Across both lines, the essential genes exploited by BETi were enriched for members of **3**  Supplementary Data 3
Genes (11): PIERCE1, CORO1A, KIF2C, MCM6, PRC1, CISH, KRT7, MAGEL2, BCORL1, CTSL, LFNG

Column: 41467_2019_10307_MOESM5_ESM.xlsx-D341andD425-Unnamed_110
Caption: Across both lines, the essential genes exploited by BETi were enriched for members of **3**  Supplementary Data 3
Genes (11): BEX1, MCM7, LDLR, C9orf152, PRR16, CITED1, COX6A2, CTSS, RTL6, MAN1A2, LHPP

Column: 41467_2019_10307_MOESM5_ESM.xlsx-D341andD425-Unnamed_111
Caption: Across both lines, the essential genes exploited by BETi were enriched for members of **3**  Supplementary Data 3
Genes (10): CLEC10A, SAXO6, LIG3, CPEB4, LEP, SPACA9, BHLHA9, MAP2K6, CTTN, PSEN1

Column: 41467_2019_10307_MOESM5_ESM.xlsx-D341andD425-Unnamed_112
Caption: Across both lines, the essential genes exploited by BETi were enriched for members of **3**  Supplementary Data 3
Genes (11): LIMS1, CPT1C, PTMS, LRCH4, CA3, MELK, LGR5, CLTB, BIN2, DAAM1, MASTL

Column: 41467_2019_10307_MOESM5_ESM.xlsx-D341andD425-Unnamed_113
Caption: Across both lines, the essential genes exploited by BETi were enriched for members of **3**  Supplementary Data 3
Genes (11): CA9, METTL3, CMTM6, CREB5, PTTG1, LRFN3, LMNB2, MATN1, DAG1, BIRC7, LHX4

Column: 41467_2019_10307_MOESM5_ESM.xlsx-D341andD425-Unnamed_114
Caption: Across both lines, the essential genes exploited by BETi were enriched for members of **3**  Supplementary Data 3
Genes (10): BLOC1S3, CNNM2, CACNG1, LRRC40, RAB3A, MBNL2, CSRNP3, LIG1, DDIT4, MGAT4A

Column: 41467_2019_10307_MOESM5_ESM.xlsx-D341andD425-Unnamed_115
Caption: Across both lines, the essential genes exploited by BETi were enriched for members of **3**  Supplementary Data 3
Genes (11): MCM10, RAD21, DDOST, COL10A1, MAPK7, LTBP3, MICB, CTNND1, LIG3, BMI1, CALCOCO2

Column: 41467_2019_10307_MOESM5_ESM.xlsx-D341andD425-Unnamed_116
Caption: Across both lines, the essential genes exploited by BETi were enriched for members of **3**  Supplementary Data 3
Genes (11): MCM2, RAN, DIDO1, LPAR1, LZTR1, CTNS, COL17A1, CENPU, BMP5, MCCC2, CALD1

Column: 41467_2019_10307_MOESM5_ESM.xlsx-D341andD425-Unnamed_117
Caption: Across both lines, the essential genes exploited by BETi were enriched for members of **3**  Supplementary Data 3
Genes (11): LRIG1, MCM7, CTSO, DMBT1, CALHM2, COL4A1, MCM3, RHEB, BPIFB4, MLLT11, BORCS8-MEF2B

Column: 41467_2019_10307_MOESM5_ESM.xlsx-D341andD425-Unnamed_118
Caption: Across both lines, the essential genes exploited by BETi were enriched for members of **3**  Supplementary Data 3
Genes (11): CTU1, DNAH2, BRIP1, MPHOSPH9, COL4A2, MDN1, METRN, RPL13A, LUM, CAMK1, MCM5

Column: 41467_2019_10307_MOESM5_ESM.xlsx-D341andD425-Unnamed_119
Caption: Across both lines, the essential genes exploited by BETi were enriched for members of **3**  Supplementary Data 3
Genes (11): MED22, BRS3, ETFBKMT, CAPN1, MSI2, MAD2L1, MCM6, SLC39A10, DNM1, CWF19L2, COL4A5

Column: 41467_2019_10307_MOESM5_ESM.xlsx-D341andD425-Unnamed_120
Caption: Across both lines, the essential genes exploited by BETi were enriched for members of **3**  Supplementary Data 3
Genes (11): MYBL1, COL5A3, MATN2, BRSK1, EOLA1, MRPL10, DNMBP, CASQ1, SAXO6, SNUPN, MEN1

Column: 41467_2019_10307_MOESM5_ESM.xlsx-D341andD425-Unnamed_121
Caption: Across both lines, the essential genes exploited by BETi were enriched for members of **3**  Supplementary Data 3
Genes (11): BSPH1, DPP7, MITF, CBLN3, MRPL35, METTL1, MYBL2, MCHR1, SRSF3, COL7A1, CYB5R2

Column: 41467_2019_10307_MOESM5_ESM.xlsx-D341andD425-Unnamed_122
Caption: Across both lines, the essential genes exploited by BETi were enriched for members of **3**  Supplementary Data 3
Genes (10): COPZ2, NTMT1, NCAPG2, MCM4, DENND2B, DSP, ODAD1, MNS1, BSPRY, TKFC

Column: 41467_2019_10307_MOESM5_ESM.xlsx-D341andD425-Unnamed_123
Caption: Across both lines, the essential genes exploited by BETi were enriched for members of **3**  Supplementary Data 3
Genes (11): NCAPH, COQ10B, DCLRE1A, BSX, MIF, VPS50, MNT, MCM5, DUSP5, STAG1, MTHFD2

Column: 41467_2019_10307_MOESM5_ESM.xlsx-D341andD425-Unnamed_124
Caption: Across both lines, the essential genes exploited by BETi were enriched for members of **3**  Supplementary Data 3
Genes (11): CCDC141, NCBP2, CPEB1, SYNCRIP, MYD88, MRPL38, DCLRE1C, MNX1, MCM6, BTBD8, DVL2

Column: 41467_2019_10307_MOESM5_ESM.xlsx-D341andD425-Unnamed_125
Caption: Across both lines, the essential genes exploited by BETi were enriched for members of **3**  Supplementary Data 3
Genes (11): TAF9, MTHFD1, DYNC1H1, CCDC160, NEIL3, MCM7, CPOX, DDR2, MZT2B, MRC2, BTBD9

Column: 41467_2019_10307_MOESM5_ESM.xlsx-D341andD425-Unnamed_126
Caption: Across both lines, the essential genes exploited by BETi were enriched for members of **3**  Supplementary Data 3
Genes (11): NEK8, MKI67, BTNL3, CCDC28B, NADK, TCERG1, DECR2, MSH2, CRCT1, MVK, ECE1

Column: 41467_2019_10307_MOESM5_ESM.xlsx-D341andD425-Unnamed_127
Caption: Across both lines, the essential genes exploited by BETi were enriched for members of **3**  Supplementary Data 3
Genes (11): CCDC39, CRIP2, MYC, MMP13, ECH1, NAPRT, TICAM2, MSH6, NOP56, BTNL9, DGKB

Column: 41467_2019_10307_MOESM5_ESM.xlsx-D341andD425-Unnamed_128
Caption: Across both lines, the essential genes exploited by BETi were enriched for members of **3**  Supplementary Data 3
Genes (10): MRPL19, MYB, NRM, CRISP2, FUOM, TLE3, NBEAL2, EFHD2, DLG4, WASHC3

Column: 41467_2019_10307_MOESM5_ESM.xlsx-D341andD425-Unnamed_129
Caption: Across both lines, the essential genes exploited by BETi were enriched for members of **3**  Supplementary Data 3
Genes (10): NDST2, DRC2, TMEM138, MRPL52, NASP, NCK1, DNAJC12, EHD1, CRLF1, NUDT15

Column: 41467_2019_10307_MOESM5_ESM.xlsx-D341andD425-Unnamed_130
Caption: Across both lines, the essential genes exploited by BETi were enriched for members of **3**  Supplementary Data 3
Genes (11): NISCH, TMEM140, CCDC68, MSH2, NCOA7, NUP62, NDST1, EHD2, DNAJC4, CCN2, PROSER2

Column: 41467_2019_10307_MOESM5_ESM.xlsx-D341andD425-Unnamed_131
Caption: Across both lines, the essential genes exploited by BETi were enriched for members of **3**  Supplementary Data 3
Genes (11): NEDD9, CTSA, C10orf90, NLK, DNALI1, NEUROG3, EIF4G1, TOB2, MSH3, NUSAP1, CCDC77

Column: 41467_2019_10307_MOESM5_ESM.xlsx-D341andD425-Unnamed_132
Caption: Across both lines, the essential genes exploited by BETi were enriched for members of **3**  Supplementary Data 3
Genes (11): DNASE1L1, ELOVL6, MSMO1, C10orf95, CCDC93, TOP1, NME3, NFKB2, CTSF, ODC1, NPAT

Column: 41467_2019_10307_MOESM5_ESM.xlsx-D341andD425-Unnamed_133
Caption: Across both lines, the essential genes exploited by BETi were enriched for members of **3**  Supplementary Data 3
Genes (11): NOS3, CD247, NFKBIL1, ODF2, CXCR6, C11orf21, DPP7, EMILIN3, NR4A3, TROAP, MTCH2

Column: 41467_2019_10307_MOESM5_ESM.xlsx-D341andD425-Unnamed_134
Caption: Across both lines, the essential genes exploited by BETi were enriched for members of **3**  Supplementary Data 3
Genes (11): OIP5, TSC22D1, NHP2, NPEPL1, EOLA1, CD38, C11orf24, ENO2, NUDT7, MTHFD2, DTNA

Column: 41467_2019_10307_MOESM5_ESM.xlsx-D341andD425-Unnamed_135
Caption: Across both lines, the essential genes exploited by BETi were enriched for members of **3**  Supplementary Data 3
Genes (10): MTNR1A, NME1, EPAS1, DUSP19, OXCT1, NT5C3B, CYP46A1, CD3E, TULP4, OGT

Column: 41467_2019_10307_MOESM5_ESM.xlsx-D341andD425-Unnamed_136
Caption: Across both lines, the essential genes exploited by BETi were enriched for members of **3**  Supplementary Data 3
Genes (10): CD99L2, DYNC2LI1, NT5E, NPTX2, UBE2D3, EPCAM, MXD3, PDE3B, OPCML, ACKR1

Column: 41467_2019_10307_MOESM5_ESM.xlsx-D341andD425-Unnamed_137
Caption: Across both lines, the essential genes exploited by BETi were enriched for members of **3**  Supplementary Data 3
Genes (11): CDA, ERLIN2, NSD1, MYCBPAP, C11orf42, UBE2S, DCXR, PHF19, OTUB2, DYNLRB2, OSBPL6

Column: 41467_2019_10307_MOESM5_ESM.xlsx-D341andD425-Unnamed_138
Caption: Across both lines, the essential genes exploited by BETi were enriched for members of **3**  Supplementary Data 3
Genes (11): NASP, PHKB, NUB1, OSGIN2, DDAH2, C11orf68, USP6NL, DYNLT3, ERRFI1, PARD6A, CDC42EP5

Column: 41467_2019_10307_MOESM5_ESM.xlsx-D341andD425-Unnamed_139
Caption: Across both lines, the essential genes exploited by BETi were enriched for members of **3**  Supplementary Data 3
Genes (11): ESAM, ECH1, C11orf86, PANK2, PBX2, NUBP2, NCAPG, VANGL1, PLK4, CDH15, DDC

Column: 41467_2019_10307_MOESM5_ESM.xlsx-D341andD425-Unnamed_140
Caption: Across both lines, the essential genes exploited by BETi were enriched for members of **3**  Supplementary Data 3
Genes (11): CELF3, RITA1, DEPDC7, VCL, PEX11A, POLA2, OGFOD1, F11R, PAQR4, EHBP1, NDN

Column: 41467_2019_10307_MOESM5_ESM.xlsx-D341andD425-Unnamed_141
Caption: Across both lines, the essential genes exploited by BETi were enriched for members of **3**  Supplementary Data 3
Genes (11): PASK, CEND1, FADS1, PGLS, PLEKHG7, VPS37C, POLE2, DFFA, NEURL1, OPLAH, EMP1

Column: 41467_2019_10307_MOESM5_ESM.xlsx-D341andD425-Unnamed_142
Caption: Across both lines, the essential genes exploited by BETi were enriched for members of **3**  Supplementary Data 3
Genes (11): POLR3F, PABPC4, CFC1, NIPSNAP1, GSDME, ENTPD1, PCNA, CCDC198, WIPF2, FAHD1, PIAS3

Column: 41467_2019_10307_MOESM5_ESM.xlsx-D341andD425-Unnamed_143
Caption: Across both lines, the essential genes exploited by BETi were enriched for members of **3**  Supplementary Data 3
Genes (10): CHAC2, WWC1, PPP1R10, NKX2-3, ABHD17C, PIK3R2, PEX11B, PHGDH, DNAJB1, ETV1

Column: 41467_2019_10307_MOESM5_ESM.xlsx-D341andD425-Unnamed_144
Caption: Across both lines, the essential genes exploited by BETi were enriched for members of **3**  Supplementary Data 3
Genes (11): CHM, PLCD1, CCDC175, XPO4, DNAJC17, EXOC4, PEX13, NLRP4, PPP2R2C, PIAS4, RETREG2

Column: 41467_2019_10307_MOESM5_ESM.xlsx-D341andD425-Unnamed_145
Caption: Across both lines, the essential genes exploited by BETi were enriched for members of **3**  Supplementary Data 3
Genes (10): RETREG3, PIP5K1A, PLCXD1, EXTL1, NR1H4, PLOD1, YY1, CHRNA9, DNAJC18, PRIM1

Column: 41467_2019_10307_MOESM5_ESM.xlsx-D341andD425-Unnamed_146
Caption: Across both lines, the essential genes exploited by BETi were enriched for members of **3**  Supplementary Data 3
Genes (11): DNAJC22, ZBTB7A, POLA2, PLSCR4, FAM111A, NSDHL, C14orf93, PKN3, TOGARAM2, CHRNB4, PRKAR2B

Column: 41467_2019_10307_MOESM5_ESM.xlsx-D341andD425-Unnamed_147
Caption: Across both lines, the essential genes exploited by BETi were enriched for members of **3**  Supplementary Data 3
Genes (11): CHRNG, KATNBL1, NT5C1B, RIPOR1, POLA2, PRKDC, PLK3, DRAM1, ZCCHC10, POLDIP2, TCAF1

Column: 41467_2019_10307_MOESM5_ESM.xlsx-D341andD425-Unnamed_148
Caption: Across both lines, the essential genes exploited by BETi were enriched for members of **3**  Supplementary Data 3
Genes (10): FGFR1, POU2F1, PLPBP, ZNF24, CLCN5, POLD3, PABIR2, OTC, PMF1, DTX1

Column: 41467_2019_10307_MOESM5_ESM.xlsx-D341andD425-Unnamed_149
Caption: Across both lines, the essential genes exploited by BETi were enriched for members of **3**  Supplementary Data 3
Genes (11): PPP1R14D, DUSP1, PCDHA10, ZNF281, PMM1, POLE, PRPF40A, FAM13A, FHOD3, TERB2, CLDN14

Column: 41467_2019_10307_MOESM5_ESM.xlsx-D341andD425-Unnamed_150
Caption: Across both lines, the essential genes exploited by BETi were enriched for members of **3**  Supplementary Data 3
Genes (11): PRR3, FLII, PCDHB12, ENTREP3, DUSP14, COXFA4L3, POLE2, ZNF593, PTPA, CLDN9, POFUT1

Column: 41467_2019_10307_MOESM5_ESM.xlsx-D341andD425-Unnamed_151
Caption: Across both lines, the essential genes exploited by BETi were enriched for members of **3**  Supplementary Data 3
Genes (11): PCOLCE2, ZNF98, DUSP6, PTGES, CLDND2, POLA2, PPP2R5C, FLNA, ERICH6, INSYN1, PRIM1

Column: 41467_2019_10307_MOESM5_ESM.xlsx-D341andD425-Unnamed_152
Caption: Across both lines, the essential genes exploited by BETi were enriched for members of **3**  Supplementary Data 3
Genes (10): POLE, CLIC1, FLNB, ZNFX1, PTK2, PDGFRA, FAM3A, DYNC1H1, TEDC2, PRKD1

Column: 41467_2019_10307_MOESM5_ESM.xlsx-D341andD425-Unnamed_153
Caption: Across both lines, the essential genes exploited by BETi were enriched for members of **3**  Supplementary Data 3
Genes (10): NXPE4, PPP1R15B, DYNLT3, PER3, RAD23B, CMKLR1, PTGS2, FLOT2, RAC3, C16orf78

Column: 41467_2019_10307_MOESM5_ESM.xlsx-D341andD425-Unnamed_154
Caption: Across both lines, the essential genes exploited by BETi were enriched for members of **3**  Supplementary Data 3
Genes (10): RAPGEF3, RABIF, RAD51, CNKSR1, FAS, GATB, FN1, EAF2, ZPBP, PRPF19

Column: 41467_2019_10307_MOESM5_ESM.xlsx-D341andD425-Unnamed_155
Caption: Across both lines, the essential genes exploited by BETi were enriched for members of **3**  Supplementary Data 3
Genes (11): RARG, RAD54B, EBF3, PIGA, ZSCAN5A, FNTA, RAD51, CNPY4, HID1, FASTKD1, PSRC1

Column: 41467_2019_10307_MOESM5_ESM.xlsx-D341andD425-Unnamed_156
Caption: Across both lines, the essential genes exploited by BETi were enriched for members of **3**  Supplementary Data 3
Genes (10): RBBP8, COL1A1, FASTKD2, ECHDC3, C17orf58, PLCB1, PTPRS, RARRES2, RAP2A, FRAS1

Column: 41467_2019_10307_MOESM5_ESM.xlsx-D341andD425-Unnamed_157
Caption: Across both lines, the essential genes exploited by BETi were enriched for members of **3**  Supplementary Data 3
Genes (10): PXN, RECQL4, RDH10, FUT8, FBP2, PLK1, COL4A5, SPEM2, RARS2, EDEM1

Column: 41467_2019_10307_MOESM5_ESM.xlsx-D341andD425-Unnamed_158
Caption: Across both lines, the essential genes exploited by BETi were enriched for members of **3**  Supplementary Data 3
Genes (10): POF1B, FBXO16, RASSF1, QTRT1, EIF1, SCIMP, COL5A3, RECK, FXYD5, REEP1

Column: 41467_2019_10307_MOESM5_ESM.xlsx-D341andD425-Unnamed_159
Caption: Across both lines, the essential genes exploited by BETi were enriched for members of **3**  Supplementary Data 3
Genes (9): RFC3, FBXW7, RAD23A, GAA, RFC2, POLA1, COL7A1, RBKS, ELOVL1

Column: 41467_2019_10307_MOESM5_ESM.xlsx-D341andD425-Unnamed_160
Caption: Across both lines, the essential genes exploited by BETi were enriched for members of **3**  Supplementary Data 3
Genes (9): FIS1, COX6B2, GABARAP, RASSF4, RFC4, R3HDM4, ENO3, RCCD1, POLH

Column: 41467_2019_10307_MOESM5_ESM.xlsx-D341andD425-Unnamed_161
Caption: Across both lines, the essential genes exploited by BETi were enriched for members of **3**  Supplementary Data 3
Genes (9): RDM1, GATAD1, FKBP14, RFXAP, RFC5, ENPP5, RBKS, CPSF4L, PRC1

Column: 41467_2019_10307_MOESM5_ESM.xlsx-D341andD425-Unnamed_162
Caption: Across both lines, the essential genes exploited by BETi were enriched for members of **3**  Supplementary Data 3
Genes (10): CPT1B, GCN1, RIOK3, FKBP7, CBARP, RNASEH2A, EPHA2, RNF38, RGS7, PRDX4

Column: 41467_2019_10307_MOESM5_ESM.xlsx-D341andD425-Unnamed_163
Caption: Across both lines, the essential genes exploited by BETi were enriched for members of **3**  Supplementary Data 3
Genes (10): EPHA3, ROR2, RIMKLB, MFSD12, FLAD1, RRM1, RNMT, CPT1C, GDI1, PRELP

Column: 41467_2019_10307_MOESM5_ESM.xlsx-D341andD425-Unnamed_164
Caption: Across both lines, the essential genes exploited by BETi were enriched for members of **3**  Supplementary Data 3
Genes (10): EPHX1, RRP9, GFPT2, RPS6KA4, CRISPLD1, FLRT3, RMI1, RRM2, PRKG2, SWSAP1

Column: 41467_2019_10307_MOESM5_ESM.xlsx-D341andD425-Unnamed_165
Caption: Across both lines, the essential genes exploited by BETi were enriched for members of **3**  Supplementary Data 3
Genes (10): RPUSD3, PROSER3, PRPS1, CROCC, SCAMP4, RNPC3, FRMD4A, EPYC, GLB1, SERBP1

Column: 41467_2019_10307_MOESM5_ESM.xlsx-D341andD425-Unnamed_166
Caption: Across both lines, the essential genes exploited by BETi were enriched for members of **3**  Supplementary Data 3
Genes (9): SCRN2, CRYGN, REX1BD, RUVBL2, RPA2, GLS, FRRS1, ERCC5, SH3RF1

Column: 41467_2019_10307_MOESM5_ESM.xlsx-D341andD425-Unnamed_167
Caption: Across both lines, the essential genes exploited by BETi were enriched for members of **3**  Supplementary Data 3
Genes (10): PSEN1, SAP30, SEC61A1, RRM2, FTSJ1, SHCBP1, EMC10, NOP53, CSRNP3, EREG

Column: 41467_2019_10307_MOESM5_ESM.xlsx-D341andD425-Unnamed_168
Caption: Across both lines, the essential genes exploited by BETi were enriched for members of **3**  Supplementary Data 3
Genes (10): FUNDC1, PTGDS, GNS, SHFL, CTNND1, SEMA3B, SKP2, ETNK1, SCLY, SLBP

Column: 41467_2019_10307_MOESM5_ESM.xlsx-D341andD425-Unnamed_169
Caption: Across both lines, the essential genes exploited by BETi were enriched for members of **3**  Supplementary Data 3
Genes (10): SLC16A7, SCYL1, SLC25A27, GOLGA2, ETS1, FUNDC2, PTGS1, ZSWIM9, SEMA4D, CTNS

Column: 41467_2019_10307_MOESM5_ESM.xlsx-D341andD425-Unnamed_170
Caption: Across both lines, the essential genes exploited by BETi were enriched for members of **3**  Supplementary Data 3
Genes (10): SLC25A19, G0S2, EYA4, SDHAF1, GOLGA5, SF3B5, TEKTIP1, PTPRO, SLC38A2, CTSO

Column: 41467_2019_10307_MOESM5_ESM.xlsx-D341andD425-Unnamed_171
Caption: Across both lines, the essential genes exploited by BETi were enriched for members of **3**  Supplementary Data 3
Genes (10): GPR107, NECTIN4, SMPD1, SFXN2, CATSPERE, SLC25A32, GABRG1, CTU1, F3, SEC14L1

Column: 41467_2019_10307_MOESM5_ESM.xlsx-D341andD425-Unnamed_172
Caption: Across both lines, the essential genes exploited by BETi were enriched for members of **3**  Supplementary Data 3
Genes (10): GALE, CCDC181, FADS2, RAB27A, SLC26A2, SP1, CUL4B, SFSWAP, ADGRG1, SGCB

Column: 41467_2019_10307_MOESM5_ESM.xlsx-D341andD425-Unnamed_173
Caption: Across both lines, the essential genes exploited by BETi were enriched for members of **3**  Supplementary Data 3
Genes (9): SH3D19, SPIN3, CWF19L2, SPA17, GAP43, SGCB, RAB3C, GRK5, FAF2

Column: 41467_2019_10307_MOESM5_ESM.xlsx-D341andD425-Unnamed_174
Caption: Across both lines, the essential genes exploited by BETi were enriched for members of **3**  Supplementary Data 3
Genes (10): GRN, SPC25, RACGAP1, C1orf146, CXCL1, GCDH, SHC1, SHMT1, SSBP2, FAM114A1

Column: 41467_2019_10307_MOESM5_ESM.xlsx-D341andD425-Unnamed_175
Caption: Across both lines, the essential genes exploited by BETi were enriched for members of **3**  Supplementary Data 3
Genes (10): SHMT2, GEMIN6, GSN, SSR1, RAD18, PERM1, CXCL2, SHISAL2B, SVIP, SHISA8

Column: 41467_2019_10307_MOESM5_ESM.xlsx-D341andD425-Unnamed_176
Caption: Across both lines, the essential genes exploited by BETi were enriched for members of **3**  Supplementary Data 3
Genes (10): EOLA1, SSRP1, SLC25A44, SIGMAR1, SMIM11, GHDC, CFAP141, GSTK1, TAF15, RAD51AP1

Column: 41467_2019_10307_MOESM5_ESM.xlsx-D341andD425-Unnamed_177
Caption: Across both lines, the essential genes exploited by BETi were enriched for members of **3**  Supplementary Data 3
Genes (9): RBBP4, SSU72, TCF19, SLC28A1, SIVA1, CYB5R2, H1-10, GASK1B, GMPPA

Column: 41467_2019_10307_MOESM5_ESM.xlsx-D341andD425-Unnamed_178
Caption: Across both lines, the essential genes exploited by BETi were enriched for members of **3**  Supplementary Data 3
Genes (9): FAM20A, GNG2, REST, TIFA, SLC6A9, STX12, H2AJ, SLC35B2, C1orf216

Column: 41467_2019_10307_MOESM5_ESM.xlsx-D341andD425-Unnamed_179
Caption: Across both lines, the essential genes exploited by BETi were enriched for members of **3**  Supplementary Data 3
Genes (9): SNAI3, RFC4, TAF15, TIPIN, FAS, SLC6A6, GOLPH3L, HINT3, CYP2D6

Column: 41467_2019_10307_MOESM5_ESM.xlsx-D341andD425-Unnamed_180
Caption: Across both lines, the essential genes exploited by BETi were enriched for members of **3**  Supplementary Data 3
Genes (10): C1orf35, FBRS, TAF9B, CYYR1, HLA-B, TLR3, SNRPF, SNN, GOSR1, RIPK4

Column: 41467_2019_10307_MOESM5_ESM.xlsx-D341andD425-Unnamed_181
Caption: Across both lines, the essential genes exploited by BETi were enriched for members of **3**  Supplementary Data 3
Genes (10): SOX4, HLA-C, SNX17, TKFC, TARP, TLR6, RPS6KA4, GPER1, KPLCE, FBXL3

Column: 41467_2019_10307_MOESM5_ESM.xlsx-D341andD425-Unnamed_182
Caption: Across both lines, the essential genes exploited by BETi were enriched for members of **3**  Supplementary Data 3
Genes (10): SRRD, HLA-DMA, STUM, SCARB1, DAPP1, TBL1X, TMCC1, GPM6A, SOX15, FBXO25

Column: 41467_2019_10307_MOESM5_ESM.xlsx-D341andD425-Unnamed_183
Caption: Across both lines, the essential genes exploited by BETi were enriched for members of **3**  Supplementary Data 3
Genes (10): HLA-DPA1, C1QL3, SPATA24, TOPBP1, SEMG1, FBXO4, DCAF4, TCF19, GPR183, SRSF2

Column: 41467_2019_10307_MOESM5_ESM.xlsx-D341andD425-Unnamed_184
Caption: Across both lines, the essential genes exploited by BETi were enriched for members of **3**  Supplementary Data 3
Genes (10): SPRYD4, FBXO6, SYTL1, DCLRE1A, TFPI, C1QL4, GPX8, HLA-DPB1, SERPINA1, TP53INP1

Column: 41467_2019_10307_MOESM5_ESM.xlsx-D341andD425-Unnamed_185
Caption: Across both lines, the essential genes exploited by BETi were enriched for members of **3**  Supplementary Data 3
Genes (10): DCLRE1C, TIAM1, TATDN1, SUB1, SETD1A, HLA-DRA, FGF1, GRIK5, TREX1, C1QTNF2

Column: 41467_2019_10307_MOESM5_ESM.xlsx-D341andD425-Unnamed_186
Caption: Across both lines, the essential genes exploited by BETi were enriched for members of **3**  Supplementary Data 3
Genes (10): FGFBP3, GRM3, C1QTNF8, DDX60, SFTPC, HLA-E, TRIM45, SYTL1, TELO2, TIMELESS

Column: 41467_2019_10307_MOESM5_ESM.xlsx-D341andD425-Unnamed_187
Caption: Across both lines, the essential genes exploited by BETi were enriched for members of **3**  Supplementary Data 3
Genes (10): TTLL7, SFXN1, TFRC, TAF5, DECR2, RBBP8NL, GRN, FHL3, HLA-F, TIMM8A

Column: 41467_2019_10307_MOESM5_ESM.xlsx-D341andD425-Unnamed_188
Caption: Across both lines, the essential genes exploited by BETi were enriched for members of **3**  Supplementary Data 3
Genes (9): TBC1D2, DEF6, CIMIP1, TGIF2, HLA-G, TXNRD1, GSTM1, SHCBP1, TIMP3

Column: 41467_2019_10307_MOESM5_ESM.xlsx-D341andD425-Unnamed_189
Caption: Across both lines, the essential genes exploited by BETi were enriched for members of **3**  Supplementary Data 3
Genes (8): TIPIN, THOP1, TCEA3, FLYWCH2, GTF2H4, UBR7, DENND2C, SLC67A1

Column: 41467_2019_10307_MOESM5_ESM.xlsx-D341andD425-Unnamed_190
Caption: Across both lines, the essential genes exploited by BETi were enriched for members of **3**  Supplementary Data 3
Genes (9): UNG, TET1, FMO2, HDAC6, THRA, SLC25A26, DGKB, HMOX1, TK1

Column: 41467_2019_10307_MOESM5_ESM.xlsx-D341andD425-Unnamed_191
Caption: Across both lines, the essential genes exploited by BETi were enriched for members of **3**  Supplementary Data 3
Genes (9): USP1, DLG4, HNMT, HDAC9, SLC25A5, FNBP1, TET2, TKT, TOP2A

Column: 41467_2019_10307_MOESM5_ESM.xlsx-D341andD425-Unnamed_192
Caption: Across both lines, the essential genes exploited by BETi were enriched for members of **3**  Supplementary Data 3
Genes (9): TNFRSF12A, DNAH2, SLC29A1, USP18, H1-6, TRIO, HPCAL1, TFDP1, FNDC4

Column: 41467_2019_10307_MOESM5_ESM.xlsx-D341andD425-Unnamed_193
Caption: Across both lines, the essential genes exploited by BETi were enriched for members of **3**  Supplementary Data 3
Genes (10): TP53, HS1BP3, SLC35H1, CIMIP5, HMG20A, TRIP13, TGM1, FOSB, DNAJC12, USP37
